Paper: PMC6685166
Source: Rummagene, which extracts columns of genes from supplementary tables. Genes are given as human symbols even where the study used another organism, and not in the table's order.

Column: 12885_2019_5978_MOESM1_ESM.doc-0-ABL1
Caption: Singlera Genomics (covering > 6000 hotspot mutations in 59 common cancer-associated genes, Additional file **1**)  Table S1. List of 59 cancer-associated genes. (DOC 35 kb)
Genes (8): JAK1, MLH1, TP53, FGFR2, PDGFRA, EGFR, RET, CDH1

Column: 12885_2019_5978_MOESM1_ESM.doc-0-AKT1
Caption: Singlera Genomics (covering > 6000 hotspot mutations in 59 common cancer-associated genes, Additional file **1**)  Table S1. List of 59 cancer-associated genes. (DOC 35 kb)
Genes (8): MPL, PIK3CA, JAK2, SF3B1, FLT3, CDK4, U2AF1, ERBB2

Column: 12885_2019_5978_MOESM1_ESM.doc-0-ALK
Caption: Singlera Genomics (covering > 6000 hotspot mutations in 59 common cancer-associated genes, Additional file **1**)  Table S1. List of 59 cancer-associated genes. (DOC 35 kb)
Genes (8): VHL, SMAD4, JAK3, GNA11, CDKN2A, NFE2L2, PPP2R1A, ERBB3

Column: 12885_2019_5978_MOESM1_ESM.doc-0-APC
Caption: Singlera Genomics (covering > 6000 hotspot mutations in 59 common cancer-associated genes, Additional file **1**)  Table S1. List of 59 cancer-associated genes. (DOC 35 kb)
Genes (7): CHEK2, NOTCH1, PTCH1, SMARCB1, GNAS, KARS1, ERBB4

Column: 12885_2019_5978_MOESM1_ESM.doc-0-ATM
Caption: Singlera Genomics (covering > 6000 hotspot mutations in 59 common cancer-associated genes, Additional file **1**)  Table S1. List of 59 cancer-associated genes. (DOC 35 kb)
Genes (7): SMO, HNF1A, PTEN, EZH2, NPM1, KDR, CSF1R

Column: 12885_2019_5978_MOESM1_ESM.doc-0-BARF
Caption: Singlera Genomics (covering > 6000 hotspot mutations in 59 common cancer-associated genes, Additional file **1**)  Table S1. List of 59 cancer-associated genes. (DOC 35 kb)
Genes (7): NRAS, RAF1, KIT, CTNNB1, STAT3, HRAS, FBXW7

Column: 12885_2019_5978_MOESM1_ESM.doc-0-CBL
Caption: Singlera Genomics (covering > 6000 hotspot mutations in 59 common cancer-associated genes, Additional file **1**)  Table S1. List of 59 cancer-associated genes. (DOC 35 kb)
Genes (7): MET, DNMT3A, PAX5, STK11, RB1, FGFR1, IDH2
